Paper: PMC9885742
Source: Rummagene, which extracts columns of genes from supplementary tables. Genes are given as human symbols even where the study used another organism, and not in the table's order.

Column: v1.xml-Table_1-Mutated_gene
Genes (5): SDHAF2 SDHC SDHB SDHD SDHA
